Paper: PMC10588452
Gene lists read by software from the paper's tables and supplementary files (Rummagene). Names were converted to human gene symbols, whatever the organism studied; row order is not kept.

Column: fmicb-14-1235620.nxml--Cellular_target
Caption: proteins, cleaving them to exploit host cell resources while avoiding or mitigating immune responses (**Table 1**)  Cleavage of cellular transcription factors by 3CproNameRIG-ITRIFMAVSTANKIRF3IRF7NF-κBeIF4G1G3BP1PABPC1DDX21DHX30hnRNP A1hnRNP KNucleolinNLRP3GSDMDSQSTM1
Genes (13): NLRP3, TICAM1, DDX21, PABPC1, G3BP1, SQSTM1, GSDMD, IRF3, MAVS, DHX30, RIGI, TANK, IRF7
